Gene lists read by software from the paper's tables and supplementary files (Rummagene). Names were converted to human gene symbols, whatever the organism studied; row order is not kept.

Genes (1666): A1CF, A2M, ABCA12, ABCA6, ABCA8, ABCB1, ABCC11, ABCC6, ABCG5, ABHD1, ABI3BP, ABTB3, ACCS, ACKR1, ACKR4, ACKR5, ACOT4, ACP1, ACP3, ACSL3, ACSL5, ACSM1, ACSM3, ACSS1, ACTA1, ACTG2, ACTL7A, ACTRT1, ADA2, ADAM12, ADAMTS14, ADAMTS17, ADAMTSL1, ADAMTSL2, ADARB2, ADGRA1, ADGRL3, ADGRL4, ADIPOQ, AFF2, AGBL2, AGTPBP1, AIF1L, AIFM3, AJAP1, AK5, AK9, AKAP12, AKAP3, AKAP5, AKT1S1, ALDH1A1, ALDH1L1, ALDH1L2, ALDH3A1, ALDH5A1, ALOX5, ALOX5AP, ALX4, AMBP, AMPH, AMT, AMY1C, ANGPTL8, ANK1, ANK3, ANKHD1, ANKK1, ANKRD12, ANKRD18A, ANKRD18B, ANKRD31, ANKUB1, ANLN, ANO1, ANO6, ANXA10, ANXA8L1, ANXA9, AOC3, AOPEP, AP1S2, APBB1IP, APOA1, APOBEC2, APOBEC3B, APOBEC3H, APOC1, APOD, APOH, AR, AREG, ARHGAP11A, ARHGAP11B, ARHGAP45, ARHGDIB, ARHGEF39, ARHGEF5, ARL13A, ARL5A, ARMCX4, ARMH1, ARMS2, ARNT2, ARSH, ARSJ, ART5, ASB11, ASB2, ASB4, ASB9, ASCL2, ASF1B, ASNS, ASPA, ASPM, ATAD3C, ATCAY, ATG9B, ATL2, ATOH8, ATP1A2, ATP2A1, ATP2A3, ATP6V1B1, ATP8B3, AURKB, AURKC, AUTS2, AXDND1, B3GNT5, BACH2, BAIAP2L1, BAIAP2L2, BAMBI, BATF2, BATF3, BBOX1, BCAN, BCL2L14, BCO1, BCOR, BFSP1, BHLHE41, BICC1, BIK, BIRC3, BIRC5, BLM, BLNK, BMF, BMP10, BMP2, BMP4, BMP6, BNC1, BNC2, BORA, BRCA1, BRCA2, BRINP3, BRSK1, BSN, BST2, BTBD8, BUB1, BUB1B, BZW1, C10orf105, C10orf67, C11orf87, C11orf96, C12orf71, C15orf62, C16orf89, C16orf90, C16orf95, C19orf38, C19orf73, C19orf81, C1QTNF3, C1QTNF7, C1orf115, C1orf198, C2, C22orf31, C22orf39, C2orf15, C3, C3orf70, C4A, C4B, C4orf51, C6orf52, C8orf89, C9orf152, C9orf40, CA13, CA9, CABP7, CABYR, CACNA1B, CACNA1I, CACNA2D3, CACNB2, CACNB4, CACNG7, CALB1, CALB2, CALCA, CALCR, CALCRL, CALHM3, CALR3, CAMK2A, CAPN13, CAPN6, CAPN9, CARNS1, CASQ2, CATIP, CBLN2, CBX3, CCDC144A, CCDC148, CCDC15, CCDC150, CCDC179, CCDC18, CCDC180, CCDC183, CCDC30, CCDC69, CCDC74B, CCDC88B, CCL26, CCL28, CCL3, CCL5, CCN5, CCN6, CCNA2, CCNB1, CCNB2, CCNC, CCND2, CCNDBP1, CCNE2, CCNF, CCNI2, CCNJL, CD19, CD40, CD52, CD69, CD7, CD74, CD86, CD8B, CDC14A, CDC20, CDC25C, CDC42EP3, CDC45, CDCA2, CDCA3, CDCA5, CDCA8, CDCP1, CDH10, CDH17, CDH2, CDH3, CDH6, CDH7, CDHR4, CDK1, CDKN2C, CDKN3, CDX4, CDYL2, CEACAM4, CEBPB, CEBPE, CEL, CELF2, CENPA, CENPE, CENPF, CENPH, CENPI, CENPK, CENPM, CENPN, CENPU, CENPW, CEP128, CEP55, CERS6, CES1, CES4A, CFAP251, CFAP57, CFAP58, CFAP68, CFAP70, CFB, CFI, CGNL1, CHAC1, CHCT1, CHGA, CHGB, CHI3L2, CHL1, CHRDL2, CHRFAM7A, CHRM5, CHRNA1, CHRNA5, CHRNA7, CHST2, CHSY3, CILP, CIMAP1A, CIMIP6, CIRBP, CIT, CKAP2L, CLCA2, CLDN18, CLDN19, CLDND2, CLEC14A, CLEC19A, CLEC2A, CLEC2B, CLEC4A, CLIC3, CLSPN, CLTRN, CLYBL, CMKLR1, CMPK2, CMYA5, CNOT2, CNOT4, COG5, COL11A2, COL15A1, COL4A1, COL4A4, COL8A2, COL9A3, COLEC10, COLEC11, COLQ, COMP, COX8C, COXFA4L3, CPA4, CPA5, CPE, CPLX3, CPO, CPT1B, CRB1, CRIP1, CRIPTO, CRLF1, CRMP1, CRNN, CRYBA1, CRYBB3, CRYM, CSAD, CSN1S1, CSPG5, CSRNP3, CST1, CST6, CTAG1A, CTNND2, CTPS1, CTSK, CXADR, CXCL10, CXCL11, CXCR4, CYP2J2, CYP3A5, CYP3A7, CYP46A1, CYP4F12, CYP4Z1, DAAM2, DACH1, DAND5, DBNL, DBT, DCHS2, DCLK1, DCLRE1C, DDHD2, DDIAS, DDX10, DDX4, DEF6, DEFA5, DEFB1, DEFB128, DENND2B, DENND2C, DENND2D, DEPDC1, DEPDC1B, DEPP1, DGKB, DHRS2, DHRS3, DHX58, DISC1, DKC1, DKK1, DKK2, DLEC1, DLG2, DLGAP5, DLL4, DMRT1, DNAAF3, DNAAF8, DNAH10, DNAH7, DNAI7, DNAJA4, DNAJC10, DNAJC12, DNAJC16, DNAJC19, DNAJC5G, DOCK2, DOCK5, DOCK9, DOK5, DQX1, DRAXIN, DRD2, DSCC1, DSP, DTL, DUSP1, DUSP26, DYNLT5, E2F2, E2F5, EBI3, ECHDC2, ECM2, EDN2, EDNRB, EEF1A2, EFCAB10, EFCC1, EFHB, EFHC2, EFNB2, EFNB3, EGFLAM, EGLN3, ELF3, ELL3, ELMOD1, ELOVL2, ELOVL3, ELOVL4, EMILIN2, EML5, EMP1, ENC1, ENDOV, ENO4, ENOX1, ENPP4, ENPP6, ENTPD7, ENTPD8, ENTREP1, EPB41, EPCAM, EPDR1, EPHA3, EPHX2, EPPK1, EPSTI1, ERBB4, ERCC6L, ERG28, ERICH2, ERP27, ESCO2, ESPNL, ESR2, ETNK2, ETV1, ETV4, ETV7, EVI2A, EVI2B, EXO1, EXPH5, EXTL1, EYA4, F11R, F2, F2RL1, FAAH2, FABP5, FADS6, FAM111B, FAM124A, FAM124B, FAM149A, FAM162B, FAM167A, FAM174B, FAM209B, FAM216B, FAM217B, FAM47E, FAM90A1, FAM9B, FANCA, FANCD2, FAXC, FAXDC2, FBXO15, FBXO2, FBXO32, FBXW10B, FCER1G, FCGBP, FCGR2A, FCGR2C, FCRL2, FCRL5, FERMT2, FFAR3, FGD4, FGF1, FGF13, FGF17, FGF18, FGF22, FGL2, FHOD3, FIGNL2, FILIP1, FJX1, FLNA, FMO3, FMO4, FMR1NB, FNDC5, FOS, FOXA1, FOXB2, FOXG1, FOXL2, FOXL2NB, FOXO4, FOXO6, FOXRED2, FOXS1, FPGT-TNNI3K, FRAS1, FRMPD4, FRS3, FTCD, FUCA1, FUT1, FUT6, FXYD2, FXYD3, FZD8, GABBR2, GABRB1, GABRE, GABRG1, GAD2, GAGE7, GAL, GAL3ST4, GALNT4, GALT, GAS1, GAS2L3, GAS7, GASK1A, GATA3, GATA4, GBP1, GBP2, GBP5, GCHFR, GCM2, GCNT2, GCNT4, GDF5, GDF6, GFAP, GFPT2, GFRA1, GGT5, GGTA1, GHRH, GHRHR, GHRL, GIMAP1, GIMAP6, GJB2, GK, GK3, GKN1, GLIS3, GLP2R, GLS2, GMDS, GNAT3, GNG3, GNGT1, GNMT, GOLGA6A, GOLGA6C, GOLGA8A, GORAB, GPAT2, GPC5, GPM6A, GPNMB, GPR148, GPR157, GPR179, GPR20, GPR37L1, GPR4, GPR50, GPR75, GPR87, GPRC5D, GREM2, GRHL1, GRHL3, GRIA2, GRIA4, GRID1, GRIK1, GRIN2C, GRIN2D, GRK3, GRP, GSC, GSDMB, GSG1, GSTO1, GSTO2, GTF2IRD2B, GTSE1, GUCA1B, GUCA2A, GUCA2B, GUCY1A1, GUCY1B1, GUCY2F, H1-1, H1-5, H2AC11, H2AC13, H2AC16, H2AZ1, H3C15, H3C2, H4C3, H4C8, HAAO, HAO1, HAPLN1, HASPIN, HBB, HBEGF, HBG1, HBS1L, HBZ, HCAR3, HCLS1, HCRT, HDAC5, HDAC7, HDAC9, HEATR3, HECTD1, HERC3, HERC5, HERC6, HES1, HES2, HESX1, HEY1, HIP1, HIVEP3, HJURP, HKDC1, HMBOX1, HMGB4, HMMR, HOGA1, HORMAD2, HOXA9, HOXB6, HOXB9, HOXC9, HOXD1, HOXD4, HPCAL4, HS3ST1, HSD17B6, HSF4, HSPA13, HSPA6, HSPB3, HSPB7, HTR2B, HYKK, ICAM1, ID1, ID2, ID3, ID4, IFI27, IFI44, IFI44L, IFI6, IFIH1, IFIT1, IFITM5, IFNE, IFT57, IFT74, IGF1, IGF2, IGFBP1, IGFBP3, IGFL2, IGSF21, IKZF2, IL10, IL15RA, IL18, IL18R1, IL1B, IL21R, IL22RA1, IL24, IL2RB, IL32, IL33R, IL34, IL4R, IL6, IMPA2, IMPG1, INPP5D, INPP5J, INSIG1, IP6K3, IQCF6, IQCN, IQGAP3, IRAG1, IRF9, IRGM, IRX2, ITGA2, ITGAM, ITGAX, ITGB4, ITIH3, ITIH4, ITPKB, IZUMO2, JAG2, JAK3, JAKMIP2, JPH2, KAZALD1, KBTBD8, KCNA3, KCNAB2, KCNC1, KCND1, KCND2, KCNE1, KCNE2, KCNE3, KCNF1, KCNG1, KCNH6, KCNIP3, KCNJ5, KCNK1, KCNK2, KCNK7, KCNN4, KCNQ4, KCTD15, KCTD4, KDF1, KDR, KHDC3L, KHK, KIAA0825, KIAA1549L, KIF11, KIF14, KIF15, KIF18A, KIF18B, KIF20A, KIF23, KIF25, KIF26B, KIF2C, KIF4A, KIF5C, KIF6, KIFC1, KIR2DS3, KIT, KLF6, KLF8, KLHDC7B, KLHL10, KLHL13, KLHL2, KLHL3, KLHL30, KLHL31, KLHL41, KLHL7, KLK10, KNL1, KRABD1, KREMEN2, KRT17, KRT23, KRT72, KRTAP1-5, KRTAP21-2, KRTAP22-1, KRTAP3-1, KRTAP5-8, KRTAP5-9, L1TD1, L3MBTL1, LAMP5, LAPTM5, LBH, LBP, LBR, LCE1B, LCE1C, LCE2B, LCE2C, LCE4A, LCN1, LCN15, LDB3, LDHA, LDHD, LDLRAD2, LEFTY1, LENG8, LEP, LGALSL, LHCGR, LIMCH1, LIMS2, LIPI, LLGL2, LMCD1, LMLN, LMNB1, LMNTD2, LMOD1, LMOD3, LMTK3, LOC101927345, LONRF3, LRCH3, LRFN1, LRMDA, LRP8, LRRC2, LRRC3, LRRC32, LRRC61, LSMEM2, LYNX1, LYPD5, LYPD6, LYZL1, LYZL4, MAD2L1, MADCAM1, MAFF, MAGEC1, MAGI1, MAGIX, MALRD1, MAML3, MAMLD1, MAN1B1, MANEAL, MANF, MAP6, MAPK8IP2, MARS2, MARVELD3, MATCAP1, MATN2, MBP, MC3R, MCHR1, MCM10, MCOLN3, MCTP2, MDGA2, MDH1B, MEGF6, MEI4, MEOX1, MFSD6L, MGAT4D, MGAT5B, MGST2, MIA, MICOS10-NBL1, MICU1, MKI67, MLIP, MMEL1, MMP1, MMP10, MN1, MND1, MOB3B, MOCS2, MOV10L1, MPIG6B, MPL, MPO, MPV17L, MR1, MRGPRX3, MROH8, MS4A12, MSR1, MTAP, MTFR1, MTHFD1, MTHFD2, MTHFD2L, MTR, MTSS1, MUC19, MUC20, MUSTN1, MX1, MYBL1, MYBPC2, MYBPH, MYBPHL, MYCBPAP, MYH11, MYH7B, MYL10, MYLK4, MYO15A, MYO15B, MYOM1, NAP1L2, NAV2, NAV3, NCAM1, NCAPG, NCEH1, NDC80, NDNF, NDP, NEB, NEBL, NECAB2, NEDD9, NEFM, NEIL3, NEK2, NELL2, NETO1, NEURL3, NFIB, NFKBIA, NFU1, NHSL3, NIPAL4, NIPSNAP3B, NKX3-1, NKX3-2, NKX6-2, NLRP10, NMUR2, NOVA1, NOXA1, NOXO1, NPAS3, NPL, NPPC, NPR3, NPY, NR0B2, NR4A2, NR5A2, NR6A1, NRDE2, NREP, NRG2, NRG3, NRK, NRSN1, NRTN, NT5E, NT5M, NTN1, NTN5, NTNG1, NUDCD2, NUF2, NUP210L, NUSAP1, NXNL2, NXPH3, NYAP2, OAF, OAS1, OAS2, OAS3, ODAD1, ODC1, ODF4, OIP5, OLR1, OOSP1, OR10G3, OR2B11, OR2C1, OR2D3, OR2S2, OR2T4, OR4M1, OR4N2, OR51A4, OR52J3, OR52M1, OR52N4, OR5J2, OR5K2, OR6Y1, ORC1, OTOG, OVGP1, OXER1, P2RX5, P2RX6, P2RX7, P2RY1, P2RY14, P4HA3, PABPC5, PAPLN, PAQR5, PATL2, PAX2, PAX8, PBK, PCDHA1, PCDHA12, PCDHAC2, PCDHB1, PCDHB16, PCDHB8, PCDHB9, PCDHGC4, PCMTD1, PDCD1LG2, PDCD4, PDCD6, PDE10A, PDE2A, PDE3B, PDE4D, PDE4DIP, PDE6A, PDE6G, PDHA2, PDK4, PDZD2, PDZD7, PF4, PFKFB2, PGA3, PGBD5, PGF, PGM2L1, PHKA1, PHLDB2, PI4KA, PIANP, PID1, PIEZO2, PIGK, PIGZ, PIMREG, PITPNC1, PITX2, PKD1, PKD1L2, PKMYT1, PLA2G3, PLA2G4C, PLAAT2, PLAAT4, PLAC8, PLAU, PLB1, PLCB1, PLCG2, PLEKHA6, PLEKHB1, PLIN4, PLK1, PLK4, PLPPR4, PLSCR4, PLXDC1, PLXDC2, PMFBP1, PMS1, PNLDC1, PNMA8B, PNP, POFUT1, POGZ, POLM, POLQ, POLR1B, POM121, POMC, POMGNT1, PON3, POSTN, POU4F2, PPEF1, PPFIA4, PPL, PPP1R1C, PPP1R3C, PPP4R4, PRAMEF22, PRC1, PRDM12, PRDM14, PRDM16, PRF1, PRKCB, PROM2, PRR16, PRR29, PRR5L, PRRG2, PRRG3, PRSS16, PRSS57, PRY2, PSG8, PSMD5, PSORS1C1, PTCHD4, PTH1R, PTK2B, PTP4A1, PTP4A2, PTP4A3, PTPN3, PTPN6, PTPRG, PTPRK, PTPRN2, PTTG1, PTTG2, PURG, QPCT, QRICH2, RAB17, RAB27A, RAB39B, RAB44, RAD54L, RAG1, RAG2, RAI2, RAMP1, RANBP3L, RAPGEF3, RAPGEF4, RARRES1, RARRES2, RASGRP3, RASIP1, RBL1, RBM20, RBM44, RBMX2, RBMY1B, RBPJL, RCVRN, RDH5, REEP2, REG4, RELB, RELN, RFC3, RFK, RFPL4AL1, RFX8, RGCC, RGN, RGS11, RGS16, RGS18, RHBDF2, RHBDL2, RHCE, RIPOR2, RND3, RNF144A, RNF144B, RNF175, RNF182, RNF207, RNF212, RNF216, ROBO4, ROR2, ROS1, RPA4, RPAIN, RPGRIP1, RPIA, RPL22L1, RPRD2, RPS4X, RRAD, RRM2, RSAD2, RSPH1, RSU1, RTP4, RUNX1T1, RUNX3, RYR3, S100P, S1PR5, SAA4, SACK1D, SAMD3, SAPCD2, SARDH, SASH3, SAXO2, SAXO4, SAXO5, SBK1, SCAMP5, SCIN, SCN3B, SCN8A, SCRG1, SCTR, SCUBE2, SEC31B, SECTM1, SELENOV, SELPLG, SEMA7A, SERHL2, SERPINA3, SERPINB2, SERPINB7, SERPINB9, SERPINE1, SERPINI1, SFMBT2, SGO1, SGTB, SH2D1A, SH2D3C, SH3BGRL2, SH3BP2, SHANK2, SHC2, SHCBP1, SHISA3, SHISAL1, SHLD2, SIM1, SIRT5, SIX6, SKA1, SKA3, SKIDA1, SLA, SLC12A3, SLC12A5, SLC12A8, SLC16A12, SLC16A6, SLC16A8, SLC19A2, SLC1A7, SLC20A1, SLC22A13, SLC22A2, SLC22A23, SLC25A15, SLC25A27, SLC26A2, SLC26A3, SLC28A2, SLC29A2, SLC2A12, SLC2A9, SLC30A10, SLC35F1, SLC35F3, SLC36A3, SLC38A4, SLC3A1, SLC40A1, SLC46A1, SLC47A1, SLC52A1, SLC5A10, SLC5A12, SLC6A13, SLC6A15, SLC6A4, SLC7A11, SLC9A3, SLC9B1, SLCO2B1, SLCO3A1, SLFN11, SLIT1, SLITRK5, SLMAP, SMC2, SMIM21, SMIM23, SMIM45, SMTN, SNAI3, SNCA, SNX10, SNX22, SOCS3, SORBS1, SORCS2, SOWAHA, SOX11, SPAG11B, SPAG16, SPAG5, SPANXN3, SPARCL1, SPATA1, SPATA22, SPATA31C2, SPATA6L, SPC25, SPDYE8, SPEF2, SPEG, SPEN, SPESP1, SPIC, SPINK14, SPINK4, SPINK9, SPINT1, SPMIP6, SPON2, SPP1, SPRY2, SPRY4, SPTB, SPTLC3, SPX, SQLE, SRGAP3, SRGN, SSU72, SSUH2, SSX3, ST3GAL6, ST6GALNAC3, STAB1, STAC, STAG2, STARD10, STARD6, STARD9, STAT4, STC1, STEAP1B, STEAP4, STK38L, STMN4, STMP1, STON1-GTF2A1L, STRA6, STRC, STXBP2, SULF1, SULT1C4, SVIL, SYCE1, SYCE3, SYCP2L, SYDE2, SYN2, SYNE4, SYNPO, SYNPO2, SYT1, SYTL5, TAC3, TACC3, TAFA4, TAP2, TAS1R1, TAS1R3, TAS2R5, TCEA3, TCERG1L, TCIM, TCL1B, TDRD6, TDRD9, TENM1, TENM4, TESMIN, TET2, TEX11, TEX15, TFAP2A, TFDP3, TFEC, TGFB2, TGFBR3, TGM2, THBD, THBS2, THBS4, THPO, THRB, THSD7A, TICRR, TK1, TLE3, TLR1, TLR2, TLR3, TLR5, TM4SF20, TMED8, TMEFF2, TMEM100, TMEM106A, TMEM128, TMEM130, TMEM154, TMEM156, TMEM169, TMEM178A, TMEM190, TMEM200C, TMEM225B, TMEM229B, TMEM232, TMEM26, TMEM31, TMEM35A, TMEM37, TMEM71, TMEM8B, TMPRSS15, TMPRSS7, TMSB15A, TMSB4Y, TMT1A, TMTC2, TNFAIP2, TNFAIP3, TNFAIP6, TNFRSF10C, TNFRSF14, TNFRSF25, TNFRSF6B, TNFSF10, TNFSF15, TNFSF18, TNFSF4, TNNC1, TNP1, TNS1, TOP2A, TP53RK, TPD52L1, TPK1, TPX2, TRABD2A, TRAF1, TRAM1L1, TRANK1, TRAPPC3, TREM2, TREML2, TRHR, TRIL, TRIM23, TRIM42, TRIM49, TRIM55, TRIM7, TRIML2, TRIP13, TROAP, TRPC3, TRPC4, TRPM3, TRPM6, TSGA10, TSKS, TSLP, TSPAN10, TSPAN15, TSPAN2, TSTD1, TSTD2, TSTD3P, TTBK1, TTK, TTLL5, TUBB2B, TUBB8, TUFT1, TUNAR, TUSC1, TWIST1, TXNL1, TYR, UACA, UBA6, UBD, UBE2C, UBE2S, UBQLNL, UCP2, UGT2B7, ULK2, UNC5C, UNC5CL, UPB1, USHBP1, USP2, USP49, USP6, VAMP1, VAMP8, VCAM1, VCF2, VEGFD, VNN1, VPS33A, VSIR, VSTM2L, VWA5A, VXN, WDR62, WDR64, WDR87, WFDC10B, WFDC6, WFIKKN2, WNT10A, WNT16, WT1, WWTR1, XAF1, XAGE3, XPOT, XYLT1, YIF1B, ZBED2, ZBTB24, ZC3H12B, ZC3H8, ZCCHC12, ZDHHC11, ZFAT, ZG16B, ZMAT4, ZMYND12, ZNF100, ZNF280D, ZNF285, ZNF311, ZNF326, ZNF365, ZNF367, ZNF37A, ZNF385C, ZNF385D, ZNF391, ZNF396, ZNF487, ZNF493, ZNF503, ZNF518A, ZNF540, ZNF541, ZNF599, ZNF662, ZNF680, ZNF708, ZNF711, ZNF750, ZNF774, ZNF80, ZNF81, ZNF816-ZNF321P, ZNF91, ZP2, ZPBP, ZSCAN18, ZSCAN4, ZSWIM5
Column: 12931_2020_1299_MOESM3_ESM.xlsx-Sheet1-GeneSymbol
Caption: genes were upregulated by more than three-fold, respectively, by knockdown of periostin (Additional file **3**)  Additional file 3: Table S2. The profile of genes downregulated to less than one third or upregulated by more than three-fold by knockdown of periostin using DNA microarrays

Paper: PMC6993476
